Paper: PMC10241870 (part 2 of 2)
Gene lists read by software from the paper's tables and supplementary files (Rummagene). Names were converted to human gene symbols, whatever the organism studied; row order is not kept.

Column: 41598_2023_36132_MOESM1_ESM.xlsx-2B_m_sex-scores_genes-symbol; 41598_2023_36132_MOESM1_ESM.xlsx-2B_m_sex-scores_genes-HUGO
Caption: and 836 male-dominant sdSNPs at a threshold of p < 5 × 10–8 (Table **S4**)  Supplementary Information 1
Genes (1050): AAK1, AAR2, ABCA1, ABCA8, ABCB9, ABCE1, ABHD15, ABRAXAS2, ABT1, ACAA2, ACAN, ACD, ACP2, ACSL6, ACSS2, ACTL10, ACTR1A, ADAM15, ADAM28, ADAMTS10, ADAMTS13, ADAMTS17, ADAMTS19, ADAMTS3, ADAMTSL3, ADAP2, ADCY4, ADGRG6, AGAP2, AGBL2, AGRP, AHCY, AHRR, AIP, AK5, AKR1C1, AKR1C2, ALDH1A2, ALDOA, ALPK3, AMT, AMZ1, ANAPC10, ANGPTL4, ANKDD1B, ANKRD13D, ANKRD31, ANKS1A, ANKS3, ANTKMT, AOC1, AOPEP, AP3B1, AP3D1, APEH, APOA1, APOA4, APOA5, APOB, APOBR, APOC1, APOC2, APOC3, APOC4, APOE, APOH, ARFGAP2, ARHGEF3, ARID1A, ARIH2, ARL14EP, ARL3, ARL6IP4, ARMC12, ASB16, ASIP, ASPHD1, ASTN1, ATAD2B, ATAD5, ATF1, ATP13A2, ATP1B2, ATP23, ATP2A1, ATP6V0A1, ATP6V0D1, ATXN1L, ATXN2L, ATXN3, ATXN7L3, AVIL, B3GNT4, B4GALNT3, BACE1, BANF1, BAZ1B, BBS1, BCAS3, BCDIN3D, BCKDHB, BCL3, BCL7A, BCL7B, BDNF, BFAR, BLMH, BLOC1S5, BLTP3A, BMP6, BMP8A, BOK, BPIFB1, BPTF, BRPF3, BSN, BTN1A1, BTN2A1, BTN2A2, BTN3A1, BTN3A2, BTN3A3, BUD13, BYSL, C11orf86, C14orf39, C16orf86, C16orf96, C17orf58, C17orf67, C1QTNF4, C1orf105, C20orf144, C20orf173, C3orf62, C9orf153, CABLES1, CABP4, CACFD1, CACNA2D2, CAMKV, CAPN1, CARMIL2, CARNS1, CATSPER1, CATSPER3, CBFA2T2, CBLC, CCDC127, CCDC152, CCDC47, CCDC66, CCDC71, CCDC78, CCDC85B, CCDC91, CCDC92, CCND2, CCND3, CCR10, CCS, CD19, CD300LG, CD68, CD79B, CDC14B, CDC20B, CDC42BPA, CDC42EP3, CDC42SE2, CDHR4, CDIP1, CDIPT, CDK2AP1, CDK2AP2, CDK4, CDK5RAP1, CDK6, CDKN2C, CELF1, CELSR3, CENPT, CENPW, CEP112, CEP120, CEP164, CEP250, CETP, CFAP97D1, CFL1, CHCHD7, CHMP7, CHRNB1, CHSY1, CHURC1-FNTB, CIAO3, CIDEB, CLIP1, CLN3, CLPS, CLPSL1, CLPTM1, CNBD2, CNIH2, CNTNAP1, COASY, COL7A1, COLGALT2, COMMD4, COQ8A, CORO7, CORO7-PAM16, COX6A1, CPD, CPLANE1, CPNE1, CPT1A, CRADD, CREB3, CREB5, CRIM1, CRLF3, CROCC, CSF2, CSGALNACT1, CSH1, CSH2, CSHL1, CST6, CSTPP1, CTDSP2, CTNNB1, CTPS1, CTRL, CTSW, CYP19A1, CYP27B1, CYTH1, DAG1, DCAF1, DCAF16, DCAF7, DCST1, DCST2, DCUN1D4, DDB2, DDX28, DDX42, DEF6, DGKE, DHRS1, DIABLO, DIP2B, DIS3L2, DLGAP4, DMRTA2, DNA2, DNAAF8, DNAH10, DNAJA3, DNAJB4, DNM3, DNMT3A, DOC2A, DOCK3, DOT1L, DPEP2, DPEP3, DPF2, DSCAML1, DSE, DSN1, DUS2, DUSP3, DYM, DYNLL1, DYNLRB1, DYSF, E2F1, EBPL, EDC4, EDEM2, EEF1AKMT2, EEF1AKMT3, EEF1E1, EFCAB5, EFEMP1, EFR3B, EHBP1L1, EIF2S2, EIF3C, EIF3CL, EIF4A1, EIF6, ENKD1, EPB41L1, ERGIC3, ERVW-1, ESR1, ESRP2, EVI2A, EVI2B, FADS1, FADS2, FAF1, FAIM2, FAM133B, FAM180B, FAM184B, FAM186A, FAM221B, FAM53A, FAM53B, FAM89B, FANCE, FARP2, FBLN5, FBXL16, FBXW11, FEN1, FER, FEZ2, FGF11, FGF18, FGFR4, FIBP, FILIP1, FIMP1, FKBP5, FNBP4, FNDC3B, FNIP1, FNTB, FOSL1, FOXO3, FRK, FRS3, FSHB, FTO, FTSJ3, FUBP1, FUBP3, FXR2, FZD9, G6PC3, GAL, GAL3ST3, GALNT2, GATAD1, GATC, GBA2, GCN1, GDF5, GDPD3, GFOD2, GFPT1, GGA3, GGT7, GH1, GH2, GHR, GHSR, GIPC2, GLIS2, GLYR1, GMDS, GNA12, GNAT1, GOLGA6D, GOLGA6L4, GOSR1, GPAM, GPR152, GPX5, GPX6, GPX8, GRB2, GRK2, GRM4, GSDMC, GSS, GSTP1, GZMA, H1-1, H1-2, H1-3, H1-4, H1-5, H1-6, H2AC11, H2AC12, H2AC13, H2AC14, H2AC15, H2AC16, H2AC17, H2AC4, H2AC6, H2AC7, H2AC8, H2BC11, H2BC12, H2BC13, H2BC14, H2BC15, H2BC17, H2BC3, H2BC5, H2BC9, H3C1, H3C10, H3C11, H3C12, H3C2, H3C3, H3C4, H3C6, H3C7, H3C8, H4C1, H4C11, H4C12, H4C13, H4C2, H4C3, H4C4, H4C5, H4C6, H4C7, H4C8, H4C9, HABP4, HAGHL, HAPLN3, HAUS3, HDAC5, HDLBP, HERPUD1, HEYL, HFE, HHIP, HINT1, HINT2, HIRIP3, HMGA1, HMGA2, HMGN4, HNF4A, HNRNPH3, HNRNPM, HROB, HSD17B1, HTR1D, HYAL1, HYAL3, ID4, IDH2, IFRD2, IGF1R, IGF2, IGF2BP2, IGFBP4, IGHMBP2, IL27, IL3, ILRUN, IMP3, IMPDH2, INKA1, INO80E, INS, INS-IGF2, INTS10, IP6K1, IP6K2, IQCF2, ISCA1, IST1, ITCH, JAZF1, JMJD4, JMJD8, KANK3, KBTBD4, KCNH2, KCNK7, KCNQ1, KCTD13, KCTD19, KDF1, KDM1A, KDM2A, KLC2, KLHL29, KMT5A, KPNA2, KPNA3, L3MBTL3, LACTBL1, LAMB2, LAPTM4A, LARP4, LCAT, LCOR, LCORL, LDLR, LGR4, LHFPL5, LHPP, LHX3, LILRA3, LILRA5, LILRA6, LILRB2, LILRB3, LILRB5, LIMA1, LIMD2, LIN28B, LIN7C, LIPC, LIPG, LMAN2, LOXL2, LPAR1, LPL, LRP4, LRP5, LRRC14B, LRRC36, LRRC43, LRRC66, LSMEM2, LTB4R, LTB4R2, LTBP1, LUZP1, LYRM7, MACF1, MADD, MAN2C1, MAP1LC3A, MAP3K11, MAP3K3, MAPK14, MAPK3, MAPKAPK3, MARCHF2, MARCHF9, MATN3, MAX, MC4R, MCRIP2, MED20, MED28, METRN, METTL1, MFAP2, MFGE8, MFSD2B, MIF4GD, MIGA1, MINAR2, MLX, MLXIP, MLXIPL, MMP24, MPDU1, MPHOSPH9, MPP3, MPPED2, MRGPRD, MRGPRF, MROH8, MRPL11, MRPS7, MSI1, MSMP, MT1E, MT1F, MT1G, MT1H, MT1X, MTCH2, MTCL2, MTMR11, MTRFR, MVP, MXD3, MXD4, MYBPC3, MYH7B, MYL9, MYMK, MYO1F, MYO5B, MYO6, MYRF, NAGLU, NCAPG, NCKIPSD, NCOA3, NCOA6, NCOR2, NDRG3, NDUFS3, NDUFV1, NECAB3, NECTIN2, NEGR1, NEIL1, NEXN, NF1, NFATC3, NFATC4, NFIC, NFS1, NFU1, NHERF2, NICN1, NINJ2, NIPBL, NKAPL, NLGN2, NLRC5, NMB, NOP9, NOS3, NPC1, NPIPB6, NPIPB7, NPIPB8, NPIPB9, NPPC, NPR2, NR1H3, NR3C1, NRN1L, NRXN3, NSD1, NT5DC1, NTHL1, NUCKS1, NUDC, NUDT3, NUP155, NUP160, NUP93, NUPR1, NUTF2, NYNRIN, OGFOD2, OMG, OR10C1, OR11A1, OR12D2, OR12D3, OR14J1, OR2B2, OR2B3, OR2B6, OR2J1, OR2J2, OR2J3, OR2W1, OR4A47, OR4B1, OR4C3, OR4C5, OR4S1, OR4X1, OR4X2, OR5V1, OS9, OTUD4, OTUD7B, P4HA2, PABPC4, PACS1, PACSIN1, PACSIN3, PAFAH1B2, PAM16, PAPPA2, PARD6A, PARN, PBLD, PC, PCBD2, PCSK5, PCSK7, PDCD6, PDLIM4, PDXDC1, PELI3, PEX1, PFKFB4, PGBD1, PGC, PHF20, PIEZO1, PIGC, PIGU, PITPNM1, PITPNM2, PITX1, PKD1, PLA2G15, PLA2G1B, PLAG1, PLEKHG4, PLEKHG4B, PLEKHH3, PLEKHJ1, PM20D1, PNPLA1, POC5, POLN, POLR2A, POM121L2, POMC, PPARD, PPIF, PPL, PPP1CA, PPP4C, PPP6R3, PRAM1, PRELID1, PRICKLE4, PRKAR2A, PRKCA, PRKG2, PROCR, PRSS16, PSKH1, PSMB10, PSMC3, PSMC3IP, PSMC5, PTCH1, PTP4A2, PTPMT1, PTPN9, PTPRCAP, PTPRJ, PXMP4, PYY, QRICH1, QSOX2, R3HCC1, R3HDML, RAB11B, RAB11FIP4, RAB1B, RAB24, RAB26, RAB29, RAB35, RAB5IF, RABEP2, RABGGTA, RAD54L2, RALY, RANBP10, RAPGEF6, RAPSN, RASA2, RBBP8, RBL1, RBM12, RBM14, RBM14-RBM4, RBM39, RBM4, RBM48, RBM4B, RBM5, RBM6, RCE1, RELB, RETREG3, RFLNA, RGP1, RHBDL1, RHOT2, RILPL2, RIOK3, RIPK3, RIPOR1, RMC1, RNF135, RNF214, ROGDI, ROMO1, RPL10A, RPN2, RPS10, RPS10-NUDT3, RPS20, RPS6KB2, RPS9, RRN3, RUFY2, RYBP, SACK1C, SAMHD1, SART1, SAT2, SBK2, SBK3, SBNO1, SCAND1, SCAND3, SCARB1, SCMH1, SCN4A, SCUBE3, SDHA, SDHB, SDR16C5, SEC11A, SELENOP, SEMA3F, SENP3, SENP6, SEPTIN12, SERPINA1, SEZ6L2, SF3A2, SF3B2, SF3B4, SFN, SFXN2, SGCB, SGF29, SH2B1, SH3GL3, SHBG, SHISA5, SIDT2, SIK3, SIN3A, SIRT4, SIX1, SIX6, SLA2, SLBP, SLC12A3, SLC12A4, SLC17A2, SLC22A4, SLC22A5, SLC25A19, SLC25A20, SLC26A8, SLC2A6, SLC35D2, SLC35D4, SLC35G6, SLC38A1, SLC38A2, SLC38A9, SLC39A13, SLC39A8, SLC41A1, SLC45A3, SLC4A1, SLC68A1, SLC6A4, SLC7A6, SLC9A5, SLFNL1, SLIT1, SLIT3, SMAD3, SMARCD2, SMIM22, SMIM23, SMIM24, SMIM29, SMOC2, SNAP47, SNRPC, SNTA1, SNUPN, SNX13, SNX32, SNX33, SOCS2, SOST, SOX15, SOX5, SPAG4, SPAG8, SPATA18, SPDEF, SPDYC, SPEM1, SPEM2, SPI1, SPOCD1, SPTBN2, SRPK1, SRSF9, SSC5D, SSH3, STK25, STRADA, STUB1, SUFU, SULF2, SULT1A1, SULT1A2, SV2A, SYN3, TACC3, TACO1, TAF11, TAF8, TAGLN, TAOK2, TASOR, TBC1D10C, TBC1D21, TBL2, TBX2, TBX6, TCP11, TCTA, TEAD3, TEFM, TENT5B, TET2, TEX264, TEX46, TGFB2, TGIF2-RAB5IF, TGM1, THAP11, TIGD3, TLCD3B, TLN1, TMEM102, TMEM129, TMEM134, TMEM151A, TMEM176A, TMEM176B, TMEM18, TMEM219, TMEM258, TMEM8B, TMIGD1, TMPRSS12, TMT1A, TMUB2, TNFSF10, TNFSF12, TNFSF12-TNFSF13, TNFSF13, TOMM40, TOMM6, TOP6BL, TP53, TP53I13, TP53INP2, TPPP3, TRAF7, TRAIP, TRIAP1, TRIM13, TRIM27, TRIM38, TRIM8, TRIP11, TRNP1, TRPC4AP, TRPS1, TSC2, TSEN15, TSFM, TSNAXIP1, TSPAN31, TTC32, TUBG1, TUBG2, TUFM, TULP1, TUT7, TXNDC5, UBA7, UBN1, UBXN2A, ULK4, UQCC1, USP19, USP33, USP36, USP4, USP49, VASN, VPS33A, VPS37B, WBP1L, WDCP, WDR24, WDR35, WDR70, WDR73, WDR90, YIF1A, YPEL3, ZBTB38, ZBTB4, ZBTB7B, ZCCHC24, ZDHHC1, ZDHHC18, ZDHHC24, ZFYVE28, ZKSCAN3, ZKSCAN4, ZKSCAN8, ZMIZ1, ZNF165, ZNF184, ZNF311, ZNF322, ZNF341, ZNF346, ZNF367, ZNF391, ZNF414, ZNF462, ZNF592, ZNF638, ZNF678, ZNF710, ZNF76, ZNF821, ZNRD2, ZPR1, ZSCAN12, ZSCAN16, ZSCAN2, ZSCAN23, ZSCAN31, ZSCAN9, ZZZ3

Column: 41598_2023_36132_MOESM1_ESM.xlsx-2C_f_sum-scores_genes-ensg
Caption: and 836 male-dominant sdSNPs at a threshold of p < 5 × 10–8 (Table **S4**)  Supplementary Information 1
Genes (290): ABCA1, ABCB11, ABHD12, ACADS, ACHE, ADCY3, ADO, AGBL5, ALDH1A2, ALDOA, AMIGO3, ANGPTL3, ANKDD1B, APCS, APOA1, APOA4, APOA5, APOB, APOC1, APOC3, APOE, ASPHD1, ASPM, ATG4C, ATP13A1, ATRAID, BABAM2, BACE1, BAZ1B, BCAM, BCKDK, BCL7B, BCL7C, BMAL1, BMP8A, BSN, BUD13, C12orf43, CABLES1, CAD, CAMK2B, CAMKV, CCDC116, CCDC121, CDHR4, CENPA, CEP164, CERT1, CETP, CFAP119, CFH, CFHR1, CFHR2, CFHR3, CFHR4, CFHR5, CGREF1, CHFR, CILP2, CRP, CTF1, CTNNB1, CYP7A1, DCBLD1, DHODH, DHX38, DMXL2, DNAJC27, DNAJC5G, DOC2A, DOCK7, DPYSL5, DYM, EFR3B, EGR2, EIF2B4, EMILIN1, ENTPD6, EPHB4, F13B, FBRS, FBXL19, FBXO46, FGF21, FIMP1, FNDC4, FOXA3, FREM1, FTO, FUT1, FUT2, FZD9, G6PC2, GAPVD1, GATAD2A, GCK, GCKR, GDF5, GDPD3, GINS1, GLDN, GMIP, GMPPB, GOLGA3, GOPC, GPN1, GPX6, GTF3C2, H1-3, H1-4, H2AC7, H2BC5, H3C4, H4C8, HAPLN4, HAVCR1, HEATR5B, HERPUD1, HEYL, HHIP, HIC1, HIRIP3, HMGA1, HMGCR, HNF1A, HNF4A, HP, HPR, HSD3B7, HSPA5, IFT172, IGF1R, IL6R, INKA1, INO80E, IP6K1, IZUMO1, KAT8, KCNT2, KCTD13, KHK, KIAA1755, KRTCAP3, LARGE2, LDLR, LEPR, LEPROT, LIN28B, LIPC, LIPG, LPAR2, LTBP1, MACF1, MAMSTR, MAPK3, MAPRE3, MAU2, MEIOSIN, MKRN2, MLXIPL, MPV17, MRPL33, MSRA, MST1, MYO5B, NANP, NAT2, NBAS, NCAN, NDUFA13, NECTIN2, NINL, NLRC5, NOSTRIN, NRBP1, NTN5, NUDT3, NUS1, OASL, OR2B3, OR2W1, ORAI3, OST4, PABPC4, PAFAH1B2, PBX4, PCSK7, PCSK9, PGBD1, PHF21A, PHKG2, PMFBP1, POLK, POM121L2, PPM1G, PPP4C, PREB, PRR14, PRR30, PRSS36, PRSS53, PRSS8, PYGB, RAF1, RASA2, RASIP1, RBKS, RIMBP3C, RNF123, RNF214, RORA, SACK1C, SCG3, SDC1, SETD1A, SIDT2, SIK3, SLC12A3, SLC12A9, SLC30A3, SLC35F6, SLC4A1AP, SLC5A6, SMG6, SMIM29, SNX17, SP3, SPATA31H1, SPC25, SPPL3, SRCAP, SRRT, STRN, STX1B, STX4, SUGP1, SUPT7L, SYMPK, TAGLN, TAOK2, TBL2, TBX6, TCF23, TDRD15, TIMD4, TLCD3B, TM6SF2, TMEM161B, TMEM219, TNKS, TOMM40, TRAIP, TRIM54, TRIP6, TRPS1, TSSK6, TXNL4B, UBA7, UBASH3B, UBE2L3, UBXN2B, UCN, UFSP1, ULK4, UQCC1, USP1, VIT, VKORC1, YDJC, YJEFN3, YKT6, YPEL3, ZBTB38, ZBTB41, ZKSCAN4, ZKSCAN8, ZNF101, ZNF165, ZNF184, ZNF391, ZNF507, ZNF512, ZNF513, ZNF646, ZNF668, ZNF688, ZNF689, ZNF785, ZPR1, ZSCAN9

Column: 41598_2023_36132_MOESM1_ESM.xlsx-2C_f_sum-scores_genes-symbol
Caption: and 836 male-dominant sdSNPs at a threshold of p < 5 × 10–8 (Table **S4**)  Supplementary Information 1
Genes (297): ABCA1, ABCB11, ABHD12, ACADS, ACHE, ADCY3, ADO, AGBL5, ALDH1A2, ALDOA, AMIGO3, ANGPTL3, ANKDD1B, APCS, APOA1, APOA4, APOA5, APOB, APOC1, APOC3, APOE, ASPHD1, ASPM, ATG4C, ATP13A1, ATRAID, BABAM2, BACE1, BAZ1B, BCAM, BCKDK, BCL7B, BCL7C, BMAL1, BMP8A, BSN, BUD13, C12orf43, CABLES1, CAD, CAMK2B, CAMKV, CCDC116, CCDC121, CDHR4, CENPA, CEP164, CERT1, CETP, CFAP119, CFH, CFHR1, CFHR2, CFHR3, CFHR4, CFHR5, CGREF1, CHFR, CILP2, CRP, CTF1, CTNNB1, CYP7A1, DCBLD1, DHODH, DHX38, DMXL2, DNAJC27, DNAJC5G, DOC2A, DOCK7, DPYSL5, DYM, EFR3B, EGR2, EIF2B4, EMILIN1, ENTPD6, EPHB4, F13B, FBRS, FBXL19, FBXO46, FGF21, FIMP1, FNDC4, FOXA3, FREM1, FTO, FUT1, FUT2, FZD9, G6PC2, GAPVD1, GATAD2A, GCK, GCKR, GDF5, GDPD3, GINS1, GLDN, GMIP, GMPPB, GOLGA3, GOPC, GPN1, GPX6, GTF3C2, H1-3, H1-4, H2AC7, H2AC8, H2BC5, H2BC9, H3C4, H3C6, H3C8, H4C4, H4C5, H4C6, H4C7, H4C8, HAPLN4, HAVCR1, HEATR5B, HERPUD1, HEYL, HHIP, HIC1, HIRIP3, HMGA1, HMGCR, HNF1A, HNF4A, HP, HPR, HSD3B7, HSPA5, IFT172, IGF1R, IL6R, INKA1, INO80E, IP6K1, IZUMO1, KAT8, KCNT2, KCTD13, KHK, KIAA1755, KRTCAP3, LARGE2, LDLR, LEPR, LEPROT, LIN28B, LIPC, LIPG, LPAR2, LTBP1, MACF1, MAMSTR, MAPK3, MAPRE3, MAU2, MKRN2, MLXIPL, MPV17, MRPL33, MSRA, MST1, MYO5B, NANP, NAT2, NBAS, NCAN, NDUFA13, NECTIN2, NINL, NLRC5, NOSTRIN, NRBP1, NTN5, NUDT3, NUS1, OASL, OR2B3, OR2W1, ORAI3, OST4, PABPC4, PAFAH1B2, PBX4, PCSK7, PCSK9, PGBD1, PHF21A, PHKG2, PMFBP1, POLK, POM121L2, PPM1G, PPP4C, PREB, PRR14, PRR30, PRSS36, PRSS53, PRSS8, PYGB, RAF1, RASA2, RASIP1, RBKS, RIMBP3C, RNF123, RNF214, RORA, SACK1C, SCG3, SDC1, SETD1A, SIDT2, SIK3, SLC12A3, SLC12A9, SLC30A3, SLC35F6, SLC4A1AP, SLC5A6, SMG6, SMIM29, SNX17, SP3, SPATA31H1, SPC25, SPPL3, SRCAP, SRRT, STRN, STX1B, STX4, SUGP1, SUPT7L, SYMPK, TAGLN, TAOK2, TBL2, TBX6, TCF23, TDRD15, TIMD4, TLCD3B, TM6SF2, TMEM161B, TMEM219, TNKS, TOMM40, TRAIP, TRIM54, TRIP6, TRPS1, TSSK6, TXNL4B, UBA7, UBASH3B, UBE2L3, UBXN2B, UCN, UFSP1, ULK4, UQCC1, USP1, VIT, VKORC1, YDJC, YJEFN3, YKT6, YPEL3, ZBTB38, ZBTB41, ZKSCAN4, ZKSCAN8, ZNF101, ZNF165, ZNF184, ZNF391, ZNF507, ZNF512, ZNF513, ZNF646, ZNF668, ZNF688, ZNF689, ZNF785, ZPR1, ZSCAN9

Column: 41598_2023_36132_MOESM1_ESM.xlsx-2C_f_sum-scores_genes-HUGO
Caption: and 836 male-dominant sdSNPs at a threshold of p < 5 × 10–8 (Table **S4**)  Supplementary Information 1
Genes (298): ABCA1, ABCB11, ABHD12, ACADS, ACHE, ADCY3, ADO, AGBL5, ALDH1A2, ALDOA, AMIGO3, ANGPTL3, ANKDD1B, APCS, APOA1, APOA4, APOA5, APOB, APOC1, APOC3, APOE, ASPHD1, ASPM, ATG4C, ATP13A1, ATRAID, BABAM2, BACE1, BAZ1B, BCAM, BCKDK, BCL7B, BCL7C, BMAL1, BMP8A, BSN, BUD13, C12orf43, CABLES1, CAD, CAMK2B, CAMKV, CCDC116, CCDC121, CDHR4, CENPA, CEP164, CERT1, CETP, CFAP119, CFH, CFHR1, CFHR2, CFHR3, CFHR4, CFHR5, CGREF1, CHFR, CILP2, CRP, CTF1, CTNNB1, CYP7A1, DCBLD1, DHODH, DHX38, DMXL2, DNAJC27, DNAJC5G, DOC2A, DOCK7, DPYSL5, DYM, EFR3B, EGR2, EIF2B4, EMILIN1, ENTPD6, EPHB4, F13B, FBRS, FBXL19, FBXO46, FGF21, FIMP1, FNDC4, FOXA3, FREM1, FTO, FUT1, FUT2, FZD9, G6PC2, GAPVD1, GATAD2A, GCK, GCKR, GDF5, GDPD3, GINS1, GLDN, GMIP, GMPPB, GOLGA3, GOPC, GPN1, GPX6, GTF3C2, H1-3, H1-4, H2AC7, H2AC8, H2BC5, H2BC9, H3C4, H3C6, H3C8, H4C4, H4C5, H4C6, H4C7, H4C8, HAPLN4, HAVCR1, HEATR5B, HERPUD1, HEYL, HHIP, HIC1, HIRIP3, HMGA1, HMGCR, HNF1A, HNF4A, HP, HPR, HSD3B7, HSPA5, IFT172, IGF1R, IL6R, INKA1, INO80E, IP6K1, IZUMO1, KAT8, KCNT2, KCTD13, KHK, KIAA1755, KRTCAP3, LARGE2, LDLR, LEPR, LEPROT, LIN28B, LIPC, LIPG, LPAR2, LTBP1, MACF1, MAMSTR, MAPK3, MAPRE3, MAU2, MEIOSIN, MKRN2, MLXIPL, MPV17, MRPL33, MSRA, MST1, MYO5B, NANP, NAT2, NBAS, NCAN, NDUFA13, NECTIN2, NINL, NLRC5, NOSTRIN, NRBP1, NTN5, NUDT3, NUS1, OASL, OR2B3, OR2W1, ORAI3, OST4, PABPC4, PAFAH1B2, PBX4, PCSK7, PCSK9, PGBD1, PHF21A, PHKG2, PMFBP1, POLK, POM121L2, PPM1G, PPP4C, PREB, PRR14, PRR30, PRSS36, PRSS53, PRSS8, PYGB, RAF1, RASA2, RASIP1, RBKS, RIMBP3C, RNF123, RNF214, RORA, SACK1C, SCG3, SDC1, SETD1A, SIDT2, SIK3, SLC12A3, SLC12A9, SLC30A3, SLC35F6, SLC4A1AP, SLC5A6, SMG6, SMIM29, SNX17, SP3, SPATA31H1, SPC25, SPPL3, SRCAP, SRRT, STRN, STX1B, STX4, SUGP1, SUPT7L, SYMPK, TAGLN, TAOK2, TBL2, TBX6, TCF23, TDRD15, TIMD4, TLCD3B, TM6SF2, TMEM161B, TMEM219, TNKS, TOMM40, TRAIP, TRIM54, TRIP6, TRPS1, TSSK6, TXNL4B, UBA7, UBASH3B, UBE2L3, UBXN2B, UCN, UFSP1, ULK4, UQCC1, USP1, VIT, VKORC1, YDJC, YJEFN3, YKT6, YPEL3, ZBTB38, ZBTB41, ZKSCAN4, ZKSCAN8, ZNF101, ZNF165, ZNF184, ZNF391, ZNF507, ZNF512, ZNF513, ZNF646, ZNF668, ZNF688, ZNF689, ZNF785, ZPR1, ZSCAN9

Column: 41598_2023_36132_MOESM1_ESM.xlsx-2D_m_sum-scores_genes-ensg
Caption: and 836 male-dominant sdSNPs at a threshold of p < 5 × 10–8 (Table **S4**)  Supplementary Information 1
Genes (157): ABCA1, ABCB11, ACADS, ADH1B, AK5, ALDH1A2, ANGPTL3, APCS, APOA1, APOA4, APOA5, APOB, APOC1, APOC3, APOE, ARHGAP17, ARMC6, ATG4C, ATP13A1, ATRAID, BABAM2, BANK1, BAZ1B, BCL7B, BMP6, BORCS8, BUD13, C12orf43, C3orf80, CABLES1, CAD, CAMK2B, CCDC116, CCDC121, CCDC141, CETP, CHD6, CILP2, CRP, DNAJB4, DNAJC5G, DOCK7, DYM, EIF2B4, EMILIN3, FGF21, FNDC4, FTO, FUBP1, FUT1, FUT2, FZD9, G6PC2, GATAD2A, GCK, GCKR, GIPC2, GMIP, GPN1, GTF3C2, H1-3, H1-4, H2AC6, H2AC7, H2BC5, H3C4, H4C8, HAPLN4, HERPUD1, HNF1A, HNF4A, IFT172, IFT80, IZUMO1, JAZF1, KPNA4, KRTCAP3, LDLR, LIPC, LIPG, LPA, LPAR2, LPIN3, MAMSTR, MAU2, MIGA1, MLXIPL, MPV17, MRPL33, MYO5B, NCAN, NDUFA13, NECTIN2, NEXN, NIPSNAP3B, NLRC5, NOSTRIN, NRBP1, NTN5, NUP93, OASL, PAFAH1B2, PBX4, PCSK7, PCSK9, PLCG1, POP4, PPIL2, PPM1G, RASIP1, RBKS, RFXANK, RIMBP3C, RNF214, SDF2L1, SIDT2, SIK3, SLC12A3, SLC25A42, SLC30A3, SLC39A8, SLC4A1AP, SLC5A11, SLC5A6, SMC4, SNX17, SPATA31H1, SPC25, SPPL3, SUGP1, SUGP2, SUPT7L, TAGLN, TBL2, TDRD15, TM6SF2, TMEM18, TOMM40, TOP1, TRIB1, TRIM54, TRIM59, TRPS1, TSSK6, TTN, UBE2L3, UCN, USP1, YDJC, YJEFN3, YKT6, ZBTB38, ZHX3, ZNF101, ZNF512, ZNF513, ZPR1

Column: 41598_2023_36132_MOESM1_ESM.xlsx-2D_m_sum-scores_genes-symbol; 41598_2023_36132_MOESM1_ESM.xlsx-2D_m_sum-scores_genes-HUGO
Caption: and 836 male-dominant sdSNPs at a threshold of p < 5 × 10–8 (Table **S4**)  Supplementary Information 1
Genes (168): ABCA1, ABCB11, ACADS, ADH1B, AK5, ALDH1A2, ANGPTL3, APCS, APOA1, APOA4, APOA5, APOB, APOC1, APOC3, APOE, ARHGAP17, ARMC6, ATG4C, ATP13A1, ATRAID, BABAM2, BANK1, BAZ1B, BCL7B, BMP6, BORCS8, BORCS8-MEF2B, BUD13, C12orf43, C3orf80, CABLES1, CAD, CAMK2B, CCDC116, CCDC121, CCDC141, CETP, CHD6, CILP2, CRP, DNAJB4, DNAJC5G, DOCK7, DYM, EIF2B4, EMILIN3, FGF21, FNDC4, FTO, FUBP1, FUT1, FUT2, FZD9, G6PC2, GATAD2A, GCK, GCKR, GIPC2, GMIP, GPN1, GTF3C2, H1-3, H1-4, H2AC6, H2AC7, H2AC8, H2BC5, H2BC9, H3C4, H3C6, H3C7, H3C8, H4C4, H4C5, H4C6, H4C7, H4C8, HAPLN4, HERPUD1, HNF1A, HNF4A, IFT172, IFT80, IZUMO1, JAZF1, KPNA4, KRTCAP3, LDLR, LIPC, LIPG, LPA, LPAR2, LPIN3, MAMSTR, MAU2, MEF2B, MIGA1, MLXIPL, MPV17, MRPL33, MYO5B, NCAN, NDUFA13, NECTIN2, NEXN, NIPSNAP3B, NLRC5, NOSTRIN, NRBP1, NTN5, NUP93, OASL, PAFAH1B2, PBX4, PCSK7, PCSK9, PLCG1, POP4, PPIL2, PPM1G, RASIP1, RBKS, RFXANK, RIMBP3C, RNF214, SDF2L1, SIDT2, SIK3, SLC12A3, SLC25A42, SLC30A3, SLC39A8, SLC4A1AP, SLC5A11, SLC5A6, SMC4, SNX17, SPATA31H1, SPC25, SPPL3, SUGP1, SUGP2, SUPT7L, TAGLN, TBL2, TDRD15, TM6SF2, TMEM18, TOMM40, TOP1, TRIB1, TRIM54, TRIM59, TRPS1, TSSK6, TTN, UBE2L3, UCN, USP1, YDJC, YJEFN3, YKT6, ZBTB38, ZHX3, ZNF101, ZNF512, ZNF513, ZPR1

Column: 41598_2023_36132_MOESM1_ESM.xlsx-5_Dominant_genes-Female-dom_sex-scores
Caption: and 836 male-dominant sdSNPs at a threshold of p < 5 × 10–8 (Table **S4**)  Supplementary Information 1
Genes (153): ACADSB, ADAM32, ADAMTS8, ADCY8, AK8, ALG1, ALS2, ANKMY1, APOL3, ASIC2, ATF5, CASR, CDH12, CKS2, CLIC6, CMIP, CMTM7, CNGA1, CNTN5, CPLX1, CPSF6, CSMD2, CTHRC1, CTNNA2, CTSL, DCAF13, DCLK2, DHX38, DLGAP5, DMKN, DOCK1, DOCK8, DOK6, DUSP28, FAM13A, FBXO2, FCGRT, FGF12, FGF23, FOXN3, GALNT18, GCNT2, GCNT7, GDAP1L1, GFI1B, GINS4, GJB4, GNG2, HABP2, HDAC4, HNRNPR, HP, HPR, IL4I1, INCA1, IRAK3, ITGAL, ITPR2, JAK3, KCNA1, KIAA1755, KIF1C, KLRG2, LATS1, LINGO2, LMNB2, LRIT2, LRRC42, LSAMP, MACROD2, MAD2L2, MAGI2, MSI2, MUC6, MYO10, NBEA, NCAPG2, NCKAP5, NDUFC2, NFRKB, NFXL1, NIPAL1, NLRP4, NPTX2, NR5A1, NRG1, NRP2, NTAQ1, NUP43, NUP62, OBSCN, OLFML2B, PCDH15, PCIF1, PCMT1, PIGM, PIK3R1, PIK3R5, POLR3K, PPFIBP2, PRKCE, PTPRN2, PTPRQ, PTPRT, RAB31, RASD2, RGS6, RIMBP2, RIOX2, RNF167, RNPEPL1, ROBO2, RORA, RPS6KA2, RSPO3, RTF2, SCN10A, SECISBP2, SEZ6L, SGCD, SH3RF3, SHOC1, SLC16A14, SLC24A3, SLC26A11, SLC36A3, SLC38A8, SLC7A2, SNRPN, SNURF, SPAG7, SRGAP3, SVOPL, TAFA2, THYN1, TIMM13, TMEM45B, TMPRSS9, TMTC2, TNFAIP8, TNS1, TXNL4B, VKORC1, VSIG8, WNT5B, WSCD1, WWC1, XXYLT1, ZBTB5, ZBTB7C, ZNF335, ZNF385D, ZNF429

Column: 41598_2023_36132_MOESM1_ESM.xlsx-5_Dominant_genes-Male-dom_sex-scores
Caption: and 836 male-dominant sdSNPs at a threshold of p < 5 × 10–8 (Table **S4**)  Supplementary Information 1
Genes (205): ABCA13, ABCC9, ABLIM2, ABR, ADAM7, ADARB2, ADD3, AHDC1, AKAP6, ANAPC5, APOA5, APOC1, APOE, AQP1, AQP11, ARHGAP25, ARMH2, ATAD2, ATP13A4, ATP23, ATP6V0A4, ATRN, B3GALT5, B3GNT3, BACH2, BTBD3, BUD13, C1orf141, CACNA1A, CACNA2D3, CAMK1D, CCDC149, CCDC3, CCDC43, CELF1, CHSY1, CIROZ, CLSTN2, CNKSR1, CNTN6, CSMD3, CSNK1E, DAB1, DEFB110, DGKB, DLC1, DLGAP1, EBF2, EDRF1, EFHD2, EGLN3, EIF2B3, EIF2D, ELAVL2, EPHA6, EPHA8, EPRS1, ERP44, ESRRG, FAM135A, FNDC8, FRMD4A, FTO, GALNT8, GGA1, GLB1L3, GLIS3, GLT1D1, GRIK1, GRM7, GSG1L, GUCY1A1, HAVCR1, HDAC9, HELT, HKDC1, HOXA11, HOXC8, HPCAL1, IL1RN, INVS, ISCA1, ITGA1, ITGA9, ITM2C, JCAD, KAT2B, KBTBD4, KCNC2, KCNIP1, KCNIP4, KCNQ3, KCNS3, KCTD1, KHDC3L, LAMP5, LCOR, LHFPL3, LILRB5, LONP2, LPP, LRP1B, LRRC4C, MADD, MAML2, MARCHF11, MBP, MCTP1, MPDZ, MYBPC3, NAALADL2, NALCN, NALF1, NAV2, NAV3, NDUFA9, NECTIN1, NECTIN2, NFIA, NIPA1, NKAIN2, NLRP2, NMT2, NPAS3, NTNG2, NWD2, NXPE1, OPCML, OR4X1, OR5J2, OR8J3, OSBPL10, OXSR1, PAK5, PALM, PARVA, PDE10A, PLA2G4A, PLCB1, PLSCR3, PLXDC2, PRRX2, PRX, PSMD14, PTPRR, PXYLP1, QSER1, RAB6B, RAD18, RAET1E, RASGEF1B, RBFOX3, RBM38, RBM47, RCN1, ROBO1, RRAS2, SCFD2, SCTR, SCUBE2, SFXN5, SGSM1, SHANK2, SLC16A7, SLC24A1, SLC25A32, SLC39A11, SLFN14, SLIT1, SNX25, SNX29, STARD7, STPG2, SYN3, TBC1D1, TENM2, TENM3, TGIF2, TIMM22, TLE1, TLL2, TMEFF1, TMEFF2, TMEM132B, TMEM132D, TMPRSS15, TOMM40, TRAT1, TRIM9, TRPM3, TUT7, USH2A, UTP23, VAV3, WDFY4, ZCCHC9, ZNF155, ZNF217, ZNF337, ZNF385B, ZNF423, ZNF775, ZNF92, ZPR1, ZSCAN5A

Column: 41598_2023_36132_MOESM1_ESM.xlsx-5_Dominant_genes-Female-dom_sum-scores
Caption: and 836 male-dominant sdSNPs at a threshold of p < 5 × 10–8 (Table **S4**)  Supplementary Information 1
Genes (39): ABCC3, ADAMTS9, AS3MT, BCAM, C6orf163, CACNA1A, CES1, CHST11, CIC, CNNM2, CNTN1, CNTNAP2, CYP7A1, DLG2, EMCN, HBQ1, HEPACAM2, HOXC4, MAGI2, MCTP1, MTHFD2L, MUC19, NLGN1, NSD2, OPCML, PECR, PIEZO2, PIGX, PIK3R1, PTPN3, PTPRM, RGS7, SGK2, SLC9A9, SLF1, SNRPN, UGCG, VPS50, WDR64

Column: 41598_2023_36132_MOESM1_ESM.xlsx-5_Dominant_genes-Male-dom_sum-scores
Caption: and 836 male-dominant sdSNPs at a threshold of p < 5 × 10–8 (Table **S4**)  Supplementary Information 1
Genes (84): ADRA1B, ADSS2, APOC1, APOE, APOL1, ARMH1, BICC1, CACNA1I, CACNB4, CALHM6, CD58, CDH13, CDK6, CHST8, CMC2, CNTN6, COLEC12, CORO2A, CSMD1, CTNND2, DACT1, DCDC2C, DISC1, DPP6, DSC2, ECM1, EPHX1, EVA1C, FHIT, GIN1, GP6, HDAC4, HS3ST4, JAKMIP1, KIAA1614, KIAA1958, LLGL2, LPP, MACROD2, MAML2, MAP2K5, METTL2A, MTHFD1L, NALF1, PCDH15, PCNX2, PDE4D, PDXK, PHYH, PIAS1, PPARGC1B, PPM1N, PSMD7, PSMG3, PTPRD, RBFOX1, RDH13, RNF220, RNF38, RTN2, SDK1, SEPSECS, SGCZ, SLIT2, SNX29, SORBS2, SPMIP3, SYNE1, TAFA5, TCF21, TDRP, TENM3, THAP5, TMEM63C, TMPRSS11E, TRABD2A, TRPM3, TUT1, TXNDC12, UST, WSCD1, YTHDC1, ZBTB20, ZSCAN5A
